Gene lists read by software from the paper's tables and supplementary files (Rummagene). Names were converted to human gene symbols, whatever the organism studied; row order is not kept.

Genes (12): NRAS CTNNB1 KRAS SMAD4 APC HRAS NTRK1 BRAF PIK3CA CDKN2A IDH1 EGFR
Column: fendo-03-00054.nxml--Oncogene
Caption: the first identification, several types of RET/PTC rearrangements have been described (Greco et al., **2**)  Different types of RET/PTC rearrangements in thyroid tumorsCCD6 (formerly H4)PRKAR1ANCO4 (formerly Ele 1)GolgasTRIM24TRIM33KTN1RFG9ELKSPCM1TRIM27HOOK3

Genes (8): TRIM24 ERC1 TRIM33 TRIM27 HOOK3 PCM1 KTN1 PRKAR1A
Column: fendo-03-00054.nxml--Donor_gene

Paper: PMC3356050
